Source: Rummagene, which extracts columns of genes from supplementary tables. Genes are given as human symbols even where the study used another organism, and not in the table's order.

Genes (6): SEC63 PKD2 ALG8 GANAB PRKCSH PKD1
Column: kidney360-5-1106.nxml-Table_1-Gene

Paper: PMC11371350
